Paper: PMC12095478
Source: Rummagene, which extracts columns of genes from supplementary tables. Genes are given as human symbols even where the study used another organism, and not in the table's order.

Column: 41419_2025_7737_MOESM2_ESM.docx-4-Target_genes
Genes (12): KRT20 SOX9 CD44 ID1 PHLDA1 BMI1 EPHB2 LGR5 ID3 MYC RNF43 ASCL2
